Paper: PMC8343164 (part 4 of 6)
Gene lists read by software from the paper's tables and supplementary files (Rummagene). Names were converted to human gene symbols, whatever the organism studied; row order is not kept.

Column: mmc13.xlsx-17-18_PCW-gene
Caption: Multimedia component 13
Genes (1357): A2M A4GALT ABCA8 ABCB1 ABCC9 ABCG1 ABCG2 ABHD11 ABHD5 ABI3 ABI3BP ABLIM1 ACKR1 ACKR3 ACKR4 ACTA2 ACVRL1 ADAM12 ADAM15 ADAM19 ADAMTS1 ADAMTS18 ADAMTS6 ADCY1 ADCY4 ADGRF1 ADGRF5 ADGRG6 ADGRL4 ADH1B ADIRF ADM ADRB2 AFAP1L1 AGR2 AGRN AGTR1 AIF1 AKAP12 AKR1C1 AKR1C2 AKR1C3 ALDH1A1 ALDH1A3 ALDH3A1 ALOX5AP ALPL AMIGO2 ANGPT1 ANGPT2 ANGPTL1 ANGPTL7 ANKRD29 ANKRD37 ANKRD44 ANLN ANXA1 ANXA11 ANXA3 AP1S2 APCDD1 APLNR APOBEC3A APOBEC3B APOD APOE APOLD1 AQP1 AQP3 AQP5 ARAP3 AREG ARHGAP11A ARHGAP15 ARHGAP18 ARHGAP29 ARHGDIB ARHGEF15 ARHGEF28 ARID3A ARID5B ARL15 ARL4A ARL4C ARL4D ARL6IP1 ASAP2 ASPM ASPN ATAD2 ATF3 ATP11A ATP1B1 ATP1B3 AURKA AURKB B4GALT5 BAG1 BAG3 BAIAP2 BAMBI BATF BBLN BCAM BCAS1 BCL6B BEX2 BEX5 BHLHE40 BIRC5 BLMH BLNK BMP3 BMPR2 BNIP3 BST2 BTG2 BTNL9 BUB1 C11orf96 C19orf33 C1QA C1QB C1QC C1QTNF3 C1orf115 C1orf116 C1orf162 C1orf54 C21orf58 C2CD4B C3 C5AR1 C6orf132 CA12 CA2 CACNA1H CADM1 CALCRL CALML3 CALML5 CAMK2N1 CAPNS2 CAPS CARD10 CARD16 CAV1 CAV2 CAVIN2 CCDC102B CCDC141 CCDC3 CCDC34 CCDC80 CCL2 CCL21 CCL26 CCL3 CCL4 CCM2L CCN1 CCN2 CCNA2 CCNB1 CCNB2 CCND1 CCR7 CD14 CD163 CD200 CD34 CD37 CD48 CD53 CD55 CD68 CD74 CD82 CD83 CD93 CDA CDC20 CDCA3 CDCA5 CDH2 CDH3 CDH5 CDK1 CDKN1A CDKN1C CDKN2A CDKN2B CDKN3 CDT1 CEACAM7 CEBPD CENPA CENPE CENPF CENPH CENPK CENPU CENPW CEP55 CFH CFLAR CGNL1 CHL1 CHN1 CHRM3 CITED2 CITED4 CKAP2 CKAP2L CKS1B CKS2 CLCA2 CLCA4 CLCF1 CLDN1 CLDN11 CLDN4 CLDN5 CLDN7 CLEC14A CLEC2B CLEC3B CLIC5 CLSPN CLU CMTM8 COBLL1 COCH COL11A1 COL15A1 COL17A1 COL18A1 COL3A1 COL4A1 COL4A2 COL4A3 COL4A4 COL4A5 COL4A6 COL5A3 COL7A1 COL8A2 COL9A1 COL9A3 CORO1A COTL1 COX4I2 COXFA4L2 COXFA4L3 CP CPEB4 CPM CPNE5 CPVL CRB3 CREG2 CRIM1 CRIP2 CRISPLD2 CRLF1 CRMP1 CRTAC1 CRYAB CRYBB2 CRYBG1 CRYGD CRYGS CSF1R CSF2RA CSGALNACT1 CSKMT CSRP2 CSTA CTHRC1 CTNND1 CTSB CTSC CTSL CTSS CTSV CXADR CXCL1 CXCL12 CXCL14 CXCL17 CXCL2 CXCL3 CXCL8 CXCR4 CXXC5 CYB5A CYP1B1 CYP26A1 CYSLTR2 CYTIP CYTL1 CYYR1 DAPL1 DAPP1 DBI DCXR DDIT3 DDIT4 DEFB1 DENND11 DENND2C DENND3 DEPDC1 DEPP1 DGKH DGKI DHCR24 DHRS9 DIAPH3 DIO2 DIPK2B DLGAP1 DLGAP5 DLK1 DLL1 DLL4 DMRTA2 DNAJA1 DNAJA4 DNAJB1 DNAJB4 DNAJB9 DNASE1L3 DOCK9 DPT DPYSL3 DSC2 DSC3 DSG1 DSG2 DSG3 DSP DST DUSP1 DUSP2 DUSP4 DUSP5 DUSP6 DYNC1I1 DYSF E2F1 EBF1 ECE1 ECM1 ECRG4 ECSCR ECT2 EDN1 EDN2 EDN3 EDNRB EFCAB14 EFNA1 EFNB2 EFR3B EGFL6 EGFL7 EGLN3 EGR1 EHD4 EHF EIF2B5 ELF3 ELFN1 ELK3 ELN ELOVL7 ELP4 EMCN EMILIN2 EML1 EMP1 ENG ENO1 ENO3 ENPP1 ENTPD1 EPAS1 EPHA2 EPHB6 EPHX1 EPS8 EPSTI1 ERICH5 ERN1 ESAM ESCO2 ETS1 EVA1C EVPL EXOC3L1 EZR F2R F3 FA2H FABP4 FABP5 FAM13C FAM162A FAM162B FAM180A FAM241A FAM3D FAM89A FBLN1 FBP1 FBXO32 FBXO5 FCER1A FCER1G FCGR2A FGD5 FGD6 FGF7 FGFBP1 FGFR2 FGL2 FIBIN FILIP1 FILIP1L FJX1 FKBP4 FKBP5 FLI1 FLRT3 FLT1 FLT4 FMN1 FN1 FNDC3A FOLH1 FOS FOSB FOSL1 FOSL2 FOXC1 FOXF2 FOXM1 FOXQ1 FRMD6 FRY FRZB FST FUT1 FXYD3 FZD4 G0S2 GADD45B GADD45G GALNT15 GALNT18 GALNT3 GAS1 GAS2L3 GASK1B GBP4 GCHFR GCLM GDF15 GEM GFRA2 GGH GGT5 GIMAP1 GIMAP4 GIMAP6 GIMAP7 GIMAP8 GJA3 GJA4 GJB2 GJB6 GLIPR1 GLRX GLRX5 GLUL GMFG GNA15 GNAI2 GNG11 GNG4 GNPTAB GOLM1 GPAT3 GPC3 GPER1 GPM6B GPNMB GPR137B GPR183 GPR4 GPR65 GPRC5A GPRC5B GPRC5C GPX2 GPX3 GRAP GREM2 GRP GSN GTSE1 GUCY1A2 GUCY1B1 H1-5 H2AJ H2AX H2AZ1 H4C3 HAPLN1 HBA1 HBA2 HBB HBEGF HBG2 HCAR2 HCAR3 HCST HEBP2 HEG1 HELLS HERPUD1 HES1 HES2 HES4 HES5 HEY1 HEY2 HGF HHEX HIC1 HIGD1B HIPK2 HJURP HLA-B HLA-C HLA-DPA1 HLA-DPB1 HLA-DQA1 HLA-DQB1 HLA-DRA HLA-DRB1 HLA-E HLX HMGB2 HMGB3 HMGN2 HMMR HMOX1 HOPX HOXD1 HPGD HPGDS HS3ST6 HSP90B1 HSPA12B HSPA1A HSPA1B HSPA5 HSPA6 HSPA8 HSPB1 HSPB2 HSPB3 HSPD1 HSPE1 HSPG2 HSPH1 HTRA3 HYAL2 ICA1 ICAM1 ICAM2 ID1 ID2 ID3 ID4 IER2 IER3 IER5 IER5L IFI27 IFI6 IFRD1 IGF1 IGFBP2 IGFBP3 IGFBP4 IGFBP5 IGFBP6 IGFBP7 IKZF1 IKZF2 IL10RA IL18 IL18R1 IL1A IL1B IL1R1 IL1RN IL23A IL32 IL3RA IL4R IL6 INHBA INPP5D INSIG1 INSR IRAG1 IRAK2 IRF2BPL IRF6 IRF8 ISG15 ISG20 ITGA1 ITGA5 ITGA6 ITGA9 ITGB2 ITGBL1 ITIH5 ITM2A ITPRIP IVL IVNS1ABP JAG1 JAG2 JAM2 JCAD JUN JUNB JUP KANK3 KAZN KCNE3 KCNE4 KCNJ2 KCNJ8 KCNK6 KCNMA1 KCNQ1 KDM4B KDR KERA KIAA1217 KIF11 KIF15 KIF18A KIF20B KIF21A KIF23 KIF2C KIF4A KIFC1 KIT KITLG KLF10 KLF2 KLF4 KLF5 KLF6 KLK11 KNL1 KNSTRN KPNA2 KREMEN2 KRT12 KRT13 KRT14 KRT15 KRT16 KRT17 KRT18 KRT19 KRT24 KRT3 KRT4 KRT5 KRT6A KRT7 KRT8 LAD1 LAMA1 LAMA3 LAMA4 LAMA5 LAMP5 LANCL2 LAPTM5 LCN2 LCP1 LCP2 LEF1 LEPR LGALS1 LGALS3 LGALS3BP LGALS7 LGALS9 LGALSL LIFR LIMS2 LIPH LMCD1 LMNB1 LMO2 LMO4 LMO7 LPAR6 LPCAT2 LRATD1 LRP8 LRRC32 LRRC8A LRRFIP1 LRRN3 LSP1 LST1 LTBP1 LUZP2 LXN LY6D LY6E LYN LYPD2 LYPD3 LYPD6B LYVE1 LYZ MAB21L1 MACC1 MAD2L1 MAF MAFB MAFF MAL MAL2 MALL MANF MAP1B MAP3K8 MAPRE2 MARK2 MATN4 MCAM MCF2L MECOM MEDAG MEF2C MEIS2 MELK METRN METRNL MFAP5 MFNG MFSD12 MFSD2A MGARP MGAT4C MGP MGST1 MIDN MIS18BP1 MITF MKI67 MMD MMP10 MMP3 MMRN1 MMRN2 MND1 MNDA MOXD1 MPZL2 MRC1 MRPL18 MRPS6 MS4A6A MS4A7 MSI2 MSLN MSMB MSN MT-CO1 MT1A MT1E MT1G MT1M MT1X MT2A MTSS1 MTUS1 MUC1 MUC15 MX1 MXD1 MXD3 MYBL2 MYC MYCN MYCT1 MYH14 MYH9 MYL11 MYL9 MYLIP MYO10 MYO6 MYOC NAV2 NBEAL2 NBL1 NCAM1 NCAPD2 NCAPG NCF4 NCOA7 NDC80 NDNF NDRG1 NDRG2 NECTIN1 NECTIN4 NEDD9 NEK2 NES NFKBIA NFKBID NFKBIZ NHERF2 NIBAN2 NID2 NKAIN4 NLRC3 NME6 NNMT NOS3 NOSTRIN NOTCH1 NOTCH3 NOTCH4 NOVA2 NOX4 NPDC1 NPR1 NPR3 NQO1 NR1D1 NR2F1 NR2F2 NR4A1 NR4A2 NRARP NRL NRP1 NRP2 NTM NTN1 NTS NUAK2 NUF2 NUPR1 NUSAP1 OAS1 OCLN ODC1 OGFRL1 OLFM1 OLFM2 OLFML2B ORC6 OSR1 OSR2 OVOL1 P2RY14 P3H2 PALMD PAMR1 PARD6B PAX6 PBK PCDH1 PCDH12 PCDH17 PCDH7 PCLAF PCOLCE PCP4 PCSK1N PDE4B PDGFA PDGFB PDGFRL PDK4 PDLIM1 PDLIM3 PDLIM5 PECAM1 PEG10 PEG3 PENK PERP PGK1 PHLDA1 PHLDA2 PHLDA3 PIEZO2 PIM1 PIM3 PIMREG PKIB PKP1 PLA2G2A PLAAT3 PLAAT4 PLAC9 PLAT PLAU PLAUR PLCE1 PLCG2 PLD4 PLEK PLIN2 PLK1 PLK2 PLOD2 PLP1 PLPP3 PLTP PLVAP PLXDC1 PLXDC2 PLXND1 PMAIP1 PMEPA1 PNP PODXL POF1B POLR1F POLR2A POLR2J3 PON2 POSTN POU2F2 PPDPF PPL PPP1R14A PPP1R15A PPP1R16B PRC1 PRCP PRDM1 PREX1 PREX2 PRKCB PRKCH PROCR PROM2 PROX1 PRR11 PRRG4 PRSS22 PRSS35 PSAT1 PSCA PSMB9 PSRC1 PTGDS PTGER2 PTGER4 PTGS2 PTN PTP4A3 PTPN7 PTPRB PTPRC PTPRE PTPRG PTPRZ1 PTTG1 PTX3 PXN PYGL QPCT RAB11FIP1 RAB25 RAC2 RACGAP1 RAD51AP1 RAMP2 RAMP3 RAP2B RAPGEF1 RAPGEF4 RAPGEF5 RARB RARRES1 RARRES2 RASAL2 RASD1 RASGRF2 RASGRP3 RASSF4 RASSF6 RB1 RBM47 RBP1 RBP7 RCAN1 RELN RERG RETREG1 RFTN1 RGCC RGS1 RGS16 RGS2 RGS3 RGS5 RHOB RHOBTB3 RHOJ RHOU RHOV RNASE1 RND3 RNF39 ROBO4 RORA RP1 RRAD RRM2 RUNX3 S100A11 S100A14 S100A16 S100A2 S100A4 S100A6 S100A8 S100A9 S100B S1PR1 SAA1 SACK1A SAMHD1 SAMSN1 SAT1 SCARF1 SCCPDH SCEL SCGB2A1 SCGB3A1 SCIN SCN3B SCNN1A SDC1 SDCBP2 SDF2L1 SEC14L1 SELE SELENOP SEMA3C SEMA3E SEMA3G SEMA4A SERPINB1 SERPINB2 SERPINB5 SERPINE2 SERTAD1 SFN SFRP2 SFRP4 SGCG SGIP1 SGK1 SGO1 SGO2 SH2D3C SH3GLB2 SHANK3 SHCBP1 SHE SIPA1L2 SIX3 SLC12A2 SLC16A14 SLC16A3 SLC16A6 SLC18A2 SLC1A4 SLC20A1 SLC25A37 SLC2A1 SLC2A3 SLC30A1 SLC38A11 SLC39A8 SLC40A1 SLC45A4 SLC5A3 SLC60A1 SLC7A1 SLC7A11 SLC7A2 SLC7A5 SLC7A8 SLC8A1 SLCO2B1 SLCO3A1 SLFN5 SLPI SMAD6 SMAD7 SMAGP SMC2 SMC4 SMIM5 SNCA SNCG SNRK SOCS2 SOCS3 SOD2 SOD3 SORBS1 SORBS2 SORT1 SOS1 SOX11 SOX15 SOX17 SOX18 SOX2 SOX4 SOX7 SOX9 SPAG5 SPARCL1 SPC25 SPDL1 SPINK5 SPINT1 SPINT2 SPN SPOCK1 SPOCK2 SPON2 SPP1 SPRR1B SPRR2A SPRR3 SPRY1 SPRY4 SPSB1 SPTBN1 SQLE SQSTM1 SRGN SSTR2 SSX2IP ST14 ST3GAL4 ST8SIA6 STAB1 STARD13 STARD8 STC1 STC2 STEAP4 STING1 STMN1 STOM STRA6 STXBP1 STXBP6 SUCO SUGCT SULF1 SULT2B1 SYNE2 SYNJ2 SYNM SYT1 SYT8 SYTL1 TACC2 TACC3 TACSTD2 TAGLN TAL1 TBX1 TBX3 TBXA2R TC2N TCEAL2 TCEAL7 TCF15 TCIM TEK TENT5A TESC TFAP2A TFAP2B TFF3 TFPI TFPI2 TGFBR2 TGFBR3 TGM2 THBD THBS4 THSD1 THSD7A THY1 TIAM1 TIE1 TIMP1 TIMP3 TINAGL1 TINCR TIPARP TJP1 TK1 TKT TLR4 TM4SF1 TM4SF18 TM7SF2 TMC7 TMCC3 TMEM123 TMEM140 TMEM154 TMEM156 TMEM176B TMEM178A TMEM204 TMEM238 TMEM273 TMEM40 TMEM45A TMEM88 TMPRSS11D TMPRSS4 TMSB10 TMSB15A TMSB4X TNF TNFAIP3 TNFAIP6 TNFAIP8 TNFRSF12A TNFRSF1B TNFRSF21 TNFSF10 TNFSF13B TNFSF15 TNNT3 TNXB TOP2A TPD52 TPD52L1 TPM1 TPPP3 TPX2 TRAK1 TRH TRIB3 TRIL TRIM29 TRIM36 TROAP TRPC6 TRPM3 TSC22D1 TSPAN1 TSPAN12 TSPAN14 TSPAN2 TSTD1 TTC9 TTK TTN TTR TTYH1 TUBA1A TUBA1B TUBA1C TUBA4A TUBB TUBB4B TXNIP TXNRD1 TYMS TYROBP UACA UBB UBC UBE2C UBE2S UBE2T UBR4 UCP2 UNC5B UPK1B USHBP1 USPL1 UTRN VAMP5 VAMP8 VASH1 VEGFC VIT VMO1 VSIR VSNL1 VWA1 VWF WAS WDFY2 WIF1 WNK2 WNT10A WNT16 WNT3 WWTR1 XAF1 XBP1 YPEL2 ZBTB7A ZC3H12A ZEB2 ZFAND2A ZFP36 ZFP36L1 ZFP36L2 ZKSCAN1 ZNF366 ZNF503 ZNF536 ZNF750 ZWINT

Column: mmc13.xlsx-20-21_PCW-gene
Caption: Multimedia component 13
Genes (1324): AAMDC ABCG2 ABI1 ABL2 ABLIM1 ABRACL ACTA2 ACTB ACTG1 ACTN1 ACTN4 ADAM15 ADAM33 ADAMTS1 ADAMTS2 ADAMTS4 ADAMTS9 ADCY4 ADGRL4 ADIRF ADM AFF4 AGO2 AGRN AHNAK AIF1 AKAP1 AKAP12 ALCAM ALDH1A3 ALDH2 ALDH3A2 ALDH7A1 ALOX5AP ALPK3 ANGPT1 ANGPT2 ANGPTL1 ANK2 ANKRD10 ANKRD28 ANLN ANP32E ANXA1 AP1S2 APEX1 APOBEC3A APOD APOE APOLD1 AQP1 AQP3 ARC ARHGAP11A ARHGAP29 ARHGDIB ARHGEF12 ARHGEF17 ARHGEF7 ARID3A ARID5B ARL4A ARL4C ARL4D ARL6IP1 ARPC1B ARRDC3 ASF1B ASGR1 ASL ASPM ASPN ATAD2 ATF3 ATP1B1 ATP1B2 ATP1B3 ATP2A2 ATP5F1E ATXN1 AURKA AURKB AVPI1 B2M B3GALNT2 B3GNT7 B4GALT5 BAG1 BAIAP2 BASP1 BATF3 BBLN BCAM BCL11A BCL2A1 BCL2L13 BEX2 BHLHE40 BID BIRC3 BIRC5 BLVRB BMERB1 BMP2K BMP3 BMP4 BMP7 BNC2 BNIPL BTG1 BTG2 BUB1B BUB3 C11orf96 C19orf33 C1QA C1QC C1QTNF3 C1orf198 C1orf54 C1orf56 C21orf58 C2CD4B C6orf132 CA12 CACHD1 CACNA1A CACYBP CADM1 CADM4 CADPS CALCRL CALM2 CAMK2N1 CAPG CAPS CARD16 CARD8 CASKIN2 CASP4 CAV1 CAV2 CCDC102B CCDC34 CCDC51 CCDC68 CCDC85B CCER2 CCL14 CCL2 CCL3 CCL3L1 CCL4 CCL4L2 CCL5 CCN1 CCN2 CCNA2 CCNB1 CCNB2 CCND1 CCNE2 CCNL1 CCP110 CCR7 CD14 CD200 CD24 CD34 CD37 CD40 CD44 CD55 CD68 CD7 CD74 CD82 CD83 CD86 CD9 CDC20 CDC25B CDC42EP3 CDC42SE1 CDCA3 CDCA4 CDCA5 CDH19 CDH2 CDH6 CDK1 CDKN1A CDKN2AIP CDKN2C CDKN2D CDKN3 CEBPB CEBPD CENPA CENPE CENPF CENPH CENPK CENPM CENPQ CENPU CENPW CENPX CEP152 CEP295 CEP350 CEP78 CERS4 CERS6 CFD CFH CFLAR CHAF1A CHD3 CHD7 CHST1 CHST15 CITED2 CKAP2 CKAP2L CKB CKLF CKS1B CKS2 CLASP2 CLCF1 CLDN1 CLDN11 CLDN4 CLEC14A CLIC1 CLIC2 CLSPN CLU CNKSR3 CNMD CNTN1 CNTN4 COCH COL11A1 COL12A1 COL17A1 COL18A1 COL1A1 COL1A2 COL21A1 COL24A1 COL26A1 COL27A1 COL4A1 COL4A2 COL4A4 COL4A5 COL5A1 COL5A2 COL5A3 COL6A3 COL7A1 COL8A1 COL8A2 COL9A1 COL9A2 COL9A3 COLGALT2 COMT CORO1C COTL1 COXFA4L2 COXFA4L3 CPAMD8 CPEB4 CPVL CREM CRIP1 CRIP2 CRISPLD2 CRYAB CSF1R CSF2RA CSRP1 CSRP2 CTBP2 CTDSPL CTHRC1 CTNNB1 CTNND1 CTSC CTSK CTSL CTSS CTSV CXADR CXCL12 CXCL14 CXCL2 CXCL3 CXCL8 CXCR4 CXXC5 CYLD CYP1B1 CYRIA CYTH1 CYTL1 CYYR1 DAAM1 DACT1 DAPL1 DBI DDIT3 DDIT4 DDR1 DDRGK1 DEK DENND2C DEPDC1 DHFR DHRS3 DIAPH3 DIO2 DLK1 DLL1 DLL4 DMKN DNAJB1 DNAJB4 DNMBP DOCK5 DOCK6 DOCK9 DPT DSC2 DSC3 DSG2 DSG3 DSP DST DUSP1 DUSP10 DUSP14 DUSP2 DUSP23 DUSP4 DUSP5 DUSP6 DUT DYNC2I2 E2F1 ECM1 ECRG4 ECT2 EDN3 EDNRA EDNRB EEF1A1 EEF1D EFCAB14 EFEMP1 EFNA1 EFNB2 EGFL6 EGFL7 EGFR EGR1 EGR2 EHD2 EHD4 EIF4A2 EIF4A3 EIF4EBP1 EIF5 EIF6 ELF3 ELK3 ELMO1 ELN EMCN EMP1 EMP2 ENC1 ENG ENO1 ENOSF1 ENPP2 ENTPD1 EPCAM ERBB3 ERF ERG ERRFI1 ESCO2 ETS1 ETS2 EVA1B EZR F13A1 F3 FABP5 FAM107B FAM174B FAM180A FAM241A FAM43A FAM89A FANCI FAT1 FAT3 FAU FCER1A FCER1G FCGR2A FDPS FGFR2 FGL2 FIBIN FIGN FILIP1L FKBP1A FLI1 FLNA FLNB FLRT3 FLT1 FMOD FOS FOSB FOSL1 FOSL2 FOXC1 FOXM1 FOXO1 FRAS1 FRMD4B FRYL FRZB FSCN1 FST FSTL3 FTH1 FTL FUZ FXYD3 FXYD6 FZD10 G3BP1 GADD45A GADD45B GADD45G GALNT18 GALNT2 GALNT3 GAP43 GAPDH GAS1 GAS2L3 GASK1B GCHFR GCLM GDF15 GEM GFRA1 GFRA2 GFUS GGH GINS2 GJA1 GK GLIPR1 GLIS3 GLRX GLS GLTP GMNN GNAS GNB1 GNG11 GNG2 GOLIM4 GPAT3 GPC3 GPC4 GPM6A GPM6B GPNMB GPR146 GPR155 GPR183 GPR65 GPRC5A GPRIN3 GRAMD2B GRP GSN GTSE1 GYPC H1-10 H1-2 H2AX H2AZ1 H2AZ2 H3-3B H4C3 HADH HAPLN3 HBA1 HBEGF HBG2 HCAR3 HDAC9 HEG1 HELLS HERPUD1 HES1 HES2 HES4 HES6 HEY1 HIGD1B HJURP HLA-A HLA-B HLA-C HLA-DMA HLA-DPA1 HLA-DPB1 HLA-DQA1 HLA-DQB1 HLA-DRA HLA-DRB1 HLA-E HMGA1 HMGB1 HMGB2 HMGB3 HMGCS1 HMGN2 HMGN3 HMMR HNRNPA2B1 HNRNPD HNRNPH1 HNRNPH3 HOMER3 HOPX HOXD1 HSBP1L1 HSD17B2 HSP90AA1 HSP90B1 HSPA1A HSPA1B HSPA5 HSPA6 HSPA8 HSPB1 HSPB2 HSPD1 HSPE1 HSPG2 HSPH1 HTRA1 HYAL2 HYCC1 IAH1 ICAM1 ID1 ID2 ID3 ID4 IER2 IER3 IER5 IER5L IFI16 IFI27 IFI6 IFITM1 IFRD1 IGF1 IGF2BP2 IGFBP2 IGFBP3 IGFBP4 IGFBP5 IGFBP6 IGFBP7 IL18 IL1A IL1B IL1RAP IL1RN IL23A IL32 IL6R INAVA INHBA INSIG1 IP6K2 IPO11 IQGAP3 IRF1 IRF2BP2 IRF2BPL IRF6 IRS2 ISG15 ISG20 ISOC1 ITGA1 ITGA2 ITGA5 ITGA6 ITGB4 ITGBL1 ITIH5 ITPKB ITPKC IVNS1ABP JAG1 JAM2 JCAD JPT1 JUN JUNB JUP KAZN KBTBD11 KCNE4 KCNIP4 KCNMB1 KDM6B KDR KERA KIAA0930 KIF11 KIF14 KIF1B KIF20A KIF20B KIF21A KIF23 KLC3 KLF10 KLF13 KLF2 KLF4 KLF5 KLF6 KLF9 KLHL23 KLRD1 KNL1 KNSTRN KPNA2 KRT10 KRT12 KRT13 KRT14 KRT15 KRT17 KRT18 KRT19 KRT4 KRT5 KRT8 KTN1 LAGE3 LAMA4 LAMA5 LAMB1 LAMC1 LAMC2 LAPTM5 LBH LDAF1 LDHA LDLR LEPR LFNG LGALS1 LGALS3 LGALS7B LGALS9 LGALSL LGI4 LIMS1 LITAF LMCD1 LMNA LMNB1 LMNB2 LMO4 LMO7 LPAR6 LPP LPXN LRATD1 LRCH1 LRCH3 LRRC32 LRRC4C LRRC8C LRRFIP1 LSM4 LSR LST1 LTBP3 LTBP4 LTC4S LUM LXN LY96 LYL1 LYN LYPD3 LYZ MACC1 MACF1 MAD2L1 MAF MAFB MAFF MAGED1 MAGI1 MAL MAL2 MALL MAP3K1 MAP3K11 MAP3K8 MAP4K2 MAP4K4 MAP9 MAPK1 MAPK3 MAPKAPK2 MAPRE2 MARCKSL1 MAT2A MATN2 MAZ MBP MCL1 MCM3 MCM6 MCM7 MCUB MEF2C MEGF9 MEIS2 MELK MEOX2 MEST METRN METTL15 MGARP MGP MGST2 MIDN MITF MKI67 MKNK2 MLXIP MMP9 MMRN2 MOB2 MOB3B MPP7 MPRIP MRPL33 MS4A2 MS4A7 MSI2 MSN MT-CO2 MT1E MT1X MT2A MTUS1 MTUS2 MXD3 MYBL2 MYC MYH11 MYH9 MYL6 MYL9 MYLIP MYLK MYO10 MYO1B MYO6 MZT1 MZT2B NAV2 NCAM1 NCAPD2 NCAPG NCOA7 NDC80 NDRG1 NDRG2 NEB NECTIN1 NEDD4L NEK2 NET1 NEXN NFAT5 NFATC1 NFIL3 NFKB1 NFKB2 NFKBIA NFKBID NGFR NHERF1 NHERF2 NIBAN1 NID1 NID2 NINJ1 NKAIN3 NNMT NOP53 NOTCH1 NOTCH3 NOTCH4 NPNT NPPC NPR3 NPTN NQO1 NR2F2 NR2F6 NR4A1 NR4A2 NR4A3 NRN1 NRP2 NRXN1 NTM NTRK2 NUAK1 NUCKS1 NUDT4 NUF2 NUMB NUP93 NUPR1 NUSAP1 OAF OAZ1 OCLN ODC1 OGFRL1 OGN OLFML2A OLR1 OMD OSBPL8 PALD1 PALMD PAPSS2 PARD6G PARP1 PAWR PAX6 PBK PBXIP1 PCDH17 PCDH7 PCLAF PCNA PCP4 PCSK2 PCSK7 PDE4B PDGFA PDGFRB PDK4 PDLIM1 PDLIM5 PDPN PEA15 PEAK1 PEAR1 PEG10 PERP PFKFB3 PFN1 PGD PGF PHACTR1 PHLDA1 PHLDA2 PHLDA3 PIM1 PIM3 PIMREG PITPNC1 PITX2 PKM PLAT PLAUR PLCB4 PLCG2 PLEC PLEK PLEKHA4 PLEKHO2 PLK1 PLK2 PLP1 PLP2 PLPP3 PLSCR1 PLXNB1 PLXNC1 PLXND1 PMAIP1 PMEPA1 PNP POLR2J3 POSTN POU2F2 POU3F3 PPFIBP1 PPL PPM1F PPP1R12B PPP1R13L PPP1R14B PPP1R14C PPP1R15A PPP1R16A PPP1R18 PRC1 PRCP PRDM1 PRIM1 PRKAA2 PROCR PROX1 PRR11 PRR5 PRSS12 PRSS23 PRXL2A PSAT1 PSME2 PSRC1 PTGDS PTGER4 PTGES PTGS2 PTMA PTMS PTN PTPN12 PTPN14 PTPRE PTPRF PTPRJ PTTG1 PTX3 PXDN PXN PYGL RAB11A RAB11FIP1 RAB38 RAB3D RACGAP1 RACK1 RAD51AP1 RALGAPA2 RAMP1 RAMP2 RANBP1 RAP2B RARRES1 RASD1 RASGEF1B RASGRP3 RASIP1 RASL11B RB1 RBBP8 RBM47 RBMS3 RBP1 RBPMS RCAN1 RDH5 REEP1 REL RETREG1 RFLNB RGCC RGMB RGS1 RGS16 RGS2 RGS3 RGS5 RHOB RHOJ RILPL2 RIN2 RND1 RND3 ROBO3 ROCK2 RORA RPL10 RPL13 RPL13A RPL15 RPL18 RPL28 RPL3 RPL7A RPL8 RPL9 RPLP0 RPLP1 RPLP2 RPS12 RPS14 RPS15 RPS18 RPS19 RPS2 RPS28 RPS3 RPS4X RPS5 RPS6KA2 RPS9 RPSA RRM2 S100A10 S100A11 S100A14 S100A16 S100A2 S100A4 S100A6 SAMSN1 SAPCD2 SAT1 SATB1 SBSPON SCARF1 SCD SCN3A SCN7A SCRG1 SCX SDC1 SDC4 SDF2L1 SELENON SELENOW SEMA3C SEMA3E SEMA4A SEMA4D SEMA6A SERPINB1 SERPINB5 SERPINB9 SERPINE2 SERPINI1 SERTAD2 SERTAD4 SET SEZ6L2 SFN SFRP1 SGIP1 SGK1 SGO1 SGO2 SH2B3 SH3BGRL3 SH3KBP1 SH3RF1 SHC1 SHC4 SHCBP1 SHISA2 SIK3 SINHCAF SIPA1L2 SIRPA SKAP2 SLC12A2 SLC18A2 SLC20A1 SLC24A1 SLC2A1 SLC2A3 SLC38A1 SLC38A2 SLC40A1 SLC41A1 SLC43A2 SLC5A3 SLC7A11 SLC7A8 SLCO3A1 SLITRK2 SLITRK6 SLMAP SMAD1 SMAD3 SMAGP SMAP2 SMC2 SMC4 SMTN SNAI2 SNCA SOCS2 SOCS3 SOD2 SOD3 SORBS1 SOSTDC1 SOX11 SOX15 SOX4 SOX6 SOX9 SP110 SPAG5 SPARC SPARCL1 SPHK1 SPINT1 SPINT2 SPOCK1 SPON2 SPRY1 SPTAN1 SPTBN1 SQSTM1 SREBF2 SRGN SRPK2 SRSF9 SSTR2 STAB1 STC1 STEAP4 STMN1 STOM STON2 STX11 SUCO SULT1C4 SUN2 SVIP SYNE2 SYNPO2 SYT1 SYT11 SYTL2 TACC2 TACC3 TACSTD2 TAFA2 TAGLN TAGLN2 TAOK3 TBC1D4 TBX3 TCEAL2 TCEAL5 TCEAL7 TCF4 TCTN3 TECR TENT5A TES TFAP2A TFAP2B TFAP2C TFF3 TFPI TGFB1 TGFBR2 TGFBR3 TGIF1 THBS1 THBS2 THBS4 THOC3 THSD7A TIAM1 TIE1 TIMP3 TINCR TIPARP TIPE1 TIPE3 TK1 TKT TM4SF1 TM4SF18 TMEM100 TMEM106C TMEM150C TMEM158 TMEM178A TMEM245 TMEM54 TMEM88 TMOD2 TMPO TMSB10 TMSB15A TMSB4X TNFAIP3 TNFAIP6 TNFRSF12A TNFRSF1B TNFSF10 TNMD TNN TOP2A TPD52 TPD52L1 TPM1 TPM2 TPM4 TPX2 TRA2B TRAF1 TRAF4 TRIB1 TRIM29 TRIM36 TROAP TRPM3 TSC22D1 TSC22D4 TSPAN11 TSPAN14 TSPAN5 TSPAN9 TSTD1 TTLL7 TUBA1A TUBA1B TUBA1C TUBB TUBB2A TUBB2B TUBB4B TWIST1 TWIST2 TXN TXNIP TXNRD1 TYMS TYROBP TYRP1 UACA UBALD2 UBC UBE2C UBE2H UBE2QL1 UBE2S UBE2T UBTD1 UCHL1 UNC5B UPK1B UPK3BL1 UPP1 USP36 UTRN VAMP5 VAMP8 VASH1 VEGFD VIM VPS35L VSIR VWA1 WARS1 WEE1 WFDC1 WFS1 WIF1 WNK1 WNK2 WNT4 WWTR1 XKR4 YBX3 YPEL2 ZC3HAV1 ZEB2 ZFAND2A ZFHX4 ZFP36 ZFP36L1 ZFP36L2 ZNF331 ZNF367 ZNF385D ZNF503 ZNF593 ZWINT

Column: mmc2.xlsx-Table_S2-gene
Caption: Multimedia component 2
Genes (561): ABL2 ADAMDEC1 ADM ADORA3 AIF1 ALCAM ALDH3A1 ANGPTL5 ANGPTL7 ANKRD37 ANXA1 ANXA5 APOC1 APOD APOE APP AQP3 AQP9 AREG ARL4C ARL5B ATF3 B3GNT5 B3GNT7 B4GALT5 BAG3 BASP1 BCAT1 BCL2A1 BIRC3 BLNK BTG2 C12orf75 C1QA C1QB C1QC C1R C1orf162 C3 C3AR1 C5AR1 CA2 CAV1 CCDC69 CCL13 CCL20 CCL22 CCL3 CCL3L1 CCL4 CCL4L2 CCL5 CCL8 CCR1 CCR7 CCRL2 CD14 CD163 CD2 CD300A CD300E CD300LB CD3D CD3G CD44 CD48 CD52 CD53 CD55 CD68 CD69 CD7 CD74 CD83 CD86 CD8A CD93 CDC42EP3 CDKN1A CDKN1C CEACAM4 CEBPD CEMIP CFD CFH CH25H CHCHD10 CITED2 CKS2 CLEC2B CLEC4E CLEC5A CLIC3 CLIC4 COL12A1 COL6A2 COL8A2 COLEC12 COXFA4L3 CPM CPVL CREB5 CRISPLD2 CRTAM CSF1R CSF3R CST7 CSTA CSTB CTLA4 CTSC CTSS CTSZ CXCL1 CXCL10 CXCL12 CXCL2 CXCL3 CXCL8 CXCR3 CXCR4 CXCR6 CYB561A3 CYBB CYBRD1 CYTIP DAB2 DCT DDIT3 DDIT4 DNAAF1 DNAJA1 DNAJA4 DNAJB1 DNAJB4 DOK2 DPYSL2 DRAM1 DSC2 DUSP1 DUSP2 DUSP6 EGFL7 EGR1 ELOVL5 EMILIN2 EMP1 EMP3 ENG EREG ERN1 ERO1B ETS1 ETS2 EXOC6 F3 FBP1 FCER1A FCER1G FCGBP FCGR1A FCGR2A FCGR2B FCGR3A FCGRT FGL2 FGR FLI1 FLT1 FN1 FNIP2 FOLR2 FOS FOSB FPR3 FSCN1 FTL FXYD1 FXYD5 FYB1 G0S2 GADD45A GADD45B GADD45G GAS6 GASK1B GATM GBP1 GBP2 GEM GIMAP4 GIMAP7 GIMAP8 GLA GLDN GLIPR1 GLRX GLS GMFG GPAT3 GPNMB GPR132 GPR183 GPR34 GPR65 GPR84 GPX3 GYPC GZMA GZMB GZMK H1-2 HBEGF HCAR2 HCK HCLS1 HCST HERC5 HES4 HHEX HLA-DMA HLA-DMB HLA-DPA1 HLA-DPB1 HLA-DQA1 HLA-DQA2 HLA-DQB1 HLA-DRA HLA-DRB1 HLA-DRB5 HMGA1 HMGCS1 HMOX1 HSPA1A HSPA1B HSPA1L HSPA5 HSPA6 HSPA8 HSPD1 HSPH1 HYCC1 ICAM1 ICAM4 ICOS ID2 ID3 IER2 IER3 IER5 IER5L IFI27 IFI30 IFI44L IFI6 IFIT1 IFIT2 IFIT3 IFNG IFRD1 IGFBP4 IGFBP5 IGSF6 IL10RA IL18 IL1A IL1B IL1R1 IL1R2 IL20 IL23A IL2RB IL32 IL4I1 IL7R INHBA INSIG1 INSR INTS6 IRAG2 IRF1 IRF4 IRS2 ISG15 ISG20 ITGA5 ITGAX ITM2A JAM3 JAML JUN JUNB KCNMA1 KCNN4 KCTD12 KDM6B KERA KLF10 KLF2 KLF6 KLRC1 KMO KPNA2 KYNU LAIR1 LAPTM5 LCP1 LCP2 LDHB LDLR LGALS1 LILRB2 LMO2 LMO4 LPP LRG1 LSP1 LST1 LTB LUM LY6E LYN LYZ MAF MAFB MAN1A1 MAP3K20 MAP3K8 MARCKSL1 MARCO MAST4 MCTP1 MEF2C MFSD2A MGLL MID1IP1 MMP12 MMP19 MMP7 MMP9 MNDA MPEG1 MPZL3 MRC1 MS4A4A MS4A6A MS4A7 MSR1 MT1E MT1M MYADM MYOC NABP1 NCF2 NFATC1 NFATC2 NFKB1 NFKBIA NFKBID NFKBIZ NINJ1 NKG7 NLRP3 NNMT NR4A2 NR4A3 NRIP1 NRP1 NUPR1 NUSAP1 OASL OLFM1 OLFML2B OLFML3 OLR1 OTUD1 P2RX7 P2RY13 P2RY14 PADI2 PALLD PDE4B PDGFB PDP1 PECAM1 PELI1 PFKFB3 PHACTR1 PHLDA1 PIK3AP1 PIM1 PKIB PLAAT4 PLAU PLAUR PLEK PLEKHO1 PLIN2 PLK2 PLK3 PLSCR1 PLTP PLXNC1 PMAIP1 PMEPA1 PMP22 PNP PNRC1 POLR1F PPIF PRF1 PRRX1 PRXL2A PTGDS PTGER4 PTGS2 PTMA PTPRC PTPRE PTTG1 PTX3 RAP2B RASD1 RASGEF1B RASGRP3 RCN3 RDH10 REL REV3L RGCC RGS1 RGS16 RGS18 RGS2 RGS5 RHOB RHOF RHOH RNASE1 RNASE2 RNASE6 RNF19B RSAD2 RUNX3 S100A11 S100A8 S100A9 S100P SAA1 SAMSN1 SCD SDC3 SDS SELE SELENOP SEMA6B SERPINA1 SERPINB1 SERPINB9 SERPINF1 SERPING1 SERPINH1 SERTAD1 SGK1 SH3BP5 SLA SLAMF7 SLAMF8 SLC11A1 SLC16A3 SLC1A3 SLC20A1 SLC2A3 SLC38A2 SLC40A1 SLC5A3 SLC7A5 SLCO2B1 SNCA SNX10 SOCS1 SOCS3 SOD2 SOD3 SOX4 SPARCL1 SPI1 SPINK1 SPP1 SRGN STAB1 STAT4 STEAP4 STMN1 STOM TAMALIN TCEAL9 TCF4 TCHH TENT5A TFEC TFRC THBD THBS1 THBS4 TICAM1 TIMP1 TIMP2 TLR2 TLR7 TMEM176A TMEM176B TMEM70 TMIGD3 TNF TNFAIP2 TNFAIP3 TNFAIP6 TNFAIP8 TNFRSF10D TNFRSF12A TNFRSF1B TNFSF14 TP53BP2 TPX2 TRAF1 TREM1 TREM2 TRIB1 TSC22D1 TSC22D2 TUBA1A TUBB2A TWIST1 TXN TXNIP TXNRD1 TYMP TYROBP UBB UBE2S UPP1 VAMP5 VCAN VEGFA VIM VMO1 VMP1 VSIG4 XCL1 XCL2 YPEL2 ZC3H12A ZC3HAV1 ZEB1 ZEB2 ZFAND2A ZFP36 ZFP36L1 ZFP36L2 ZNF267

Column: mmc10.xlsx-Cluster_12-Unnamed_0; mmc10.xlsx-Cluster_12-gene
Caption: Multimedia component 10
Genes (468): ABCA5 ABCA6 ABCA8 ACP1 ACSL3 ADI1 AHNAK2 AKAP9 ALDH3A1 AMIGO2 ANGEL2 ANKH ANXA1 APOD ARHGAP26 ARHGEF26 ARID1B ARID5B ARSD ATF3 ATF6B ATM ATOX1 ATP2B1 ATP5F1E ATP5ME ATP5MK ATP5PB ATP5PF B3GNT7 BAG1 BBLN BCAP29 BHLHE40 BRD2 BRI3 BTG1 BTG2 C12orf75 C1orf122 CADM3 CALM1 CAMK2N1 CAMLG CCDC102B CCDC50 CCDC80 CCDC85B CCDC88A CCK CCL14 CCL2 CCN1 CCNI CCNL1 CD46 CD81 CD99 CDC42 CDH11 CDK5RAP2 CDKN1A CDKN1C CEBPB CEBPD CFH CFL1 CHLSN CLCN3 COL5A2 COL6A3 COL8A1 COMMD6 COPRS COPZ2 COX7A1 COX7C COX8A CREBZF CSKMT CSRNP1 CXCL2 CXCL3 DDIT3 DDX17 DDX3Y DGCR6L DKK2 DKK3 DLG1 DNAJA1 DNAJB1 DNM1 DSP DSTN DUSP1 DYNLRB1 ECRG4 EEF1A1 EEF1B2 EEF1D EGR1 EIF1 EIF1AX EIF1AY EIF3H EIF5A EMP1 ENPP1 EPHX1 ERICH1 ERRFI1 ETFB F13A1 FABP5 FAM20A FAP FAU FBXO22 FKBP8 FNDC3A FOS FOSB FOXC1 FTL FXYD1 G0S2 GABARAPL2 GADD45A GADD45B GAP43 GCC2 GLG1 GNAI2 GNAS GOLGA4 GOLGB1 GPNMB GPX4 GRIA2 GRP GSN GSTP1 GTF3C6 GUK1 GXYLT2 H3-3A H4C3 HDAC9 HECTD1 HES1 HLA-A HLA-C HLA-E HMGN1 HMGN2 HNRNPA0 HPGD HSD11B1 HSPA1A HSPA1B HTRA1 ID2 ID3 IER2 IER3 IER5L IFITM1 IFITM2 IFITM3 IFRD1 IGFBP2 IGFBP4 IL32 IRF1 IRX1 IRX2 ISCU ITGA10 ITGB1BP1 ITGBL1 JDP2 JUN JUNB JUND KANSL1 KDR KERA KLF10 KLF2 KLF4 KLF6 KRT12 KRT14 KRT17 KRT5 KRTCAP2 LARP6 LDLR LENG8 LMNA LUC7L3 MAFB MAFF MAML2 MARCKS MARCKSL1 MBD2 MCL1 MCUR1 METRNL MGP MICOS10 MIDN MIF MME MPC1 MRPL33 MSI2 MT-ATP6 MT-ATP8 MT-CO1 MT-CO2 MT-CO3 MT-CYB MT-ND1 MT-ND4 MT-ND5 MT-ND6 MT1A MT1E MT1X MT2A MVP MXRA5 MXRA7 MYADM MYC MZT2B N4BP2L2 NACA NANOS1 NATD1 NDUFA1 NDUFB1 NDUFC1 NENF NFIB NFKBIA NFKBIZ NHLRC3 NKTR NME2 NME4 NPM1 NR4A1 NSA2 NSD1 NTN4 OGA OPTN OST4 PABPC1 PAMR1 PAPPA PAPSS2 PCDH7 PCNX4 PDAP1 PDGFRB PDLIM5 PDPN PEBP1 PERP PFDN5 PGAM1 PGK1 PHLDA1 PLA2G2A PLAGL1 PLAT PLCG2 PLK3 PNISR PNN PNRC1 POLR2L PPFIBP1 PPIA PPP1R14B PPP1R15A PRKG1 PRNP PTGS2 PTMA PTMS QPCT RALGAPA1 RARRES1 RARRES2 RASD1 RBM3 RFLNB RGS16 RHOB RNASEK RND3 RNF187 RNPC3 ROMO1 RPL10 RPL11 RPL12 RPL13 RPL13A RPL14 RPL18A RPL19 RPL22 RPL22L1 RPL24 RPL26 RPL27 RPL29 RPL3 RPL30 RPL31 RPL32 RPL34 RPL35 RPL35A RPL36 RPL36A RPL36AL RPL37 RPL39 RPL41 RPL5 RPL7 RPL7A RPS10 RPS12 RPS13 RPS15 RPS15A RPS17 RPS18 RPS20 RPS21 RPS24 RPS25 RPS26 RPS27 RPS27A RPS28 RPS3 RPS3A RPS4Y1 RPS7 RPS8 RPS9 S100A4 S100A6 SAA1 SAMD8 SAT1 SBDS SEC11C SELENOK SELENOM SELENOP SEMA3A SEMA3E SEMA6D SERF2 SERPINA5 SERPINE2 SERTAD1 SFN SFRP1 SGK1 SHPRH SLC12A2 SLC25A6 SLC26A4 SLC2A3 SLC35A3 SLC44A1 SMIM19 SNAI1 SNTB2 SOCS1 SOCS3 SOX4 SPARCL1 SPOCK1 SPRY2 SPRY4 SQSTM1 SRP14 SRPX2 SRRM2 SRSF3 ST3GAL5 STEAP4 SUB1 SULT1A1 TAC1 TAX1BP1 TBCA TCEA3 TCEAL9 TENT5A TFAP2B TFPI TGFBI TGOLN2 THBS1 THOC7 TIMP2 TIMP3 TIPARP TLE4 TLE5 TM4SF1 TMA7 TMED2 TMSB10 TMSB4X TMT1A TPT1 TSC2 TSHZ2 TTC14 TUBA1A TUBB2A TUBB4B TWIST1 TXN TXNIP UBE2M UBE2S UQCR11 UQCRH UTRN VEGFB VIM VMO1 WEE1 WNT5A WSB1 XPC YBX1 YIPF4 ZBED11 ZFAND5 ZFHX4 ZFP36 ZFP36L2 ZFPM1 ZKSCAN1 ZMAT1 ZMAT3 ZNF280D ZNF521 ZNF791 ZNF793 ZRANB2

Column: mmc10.xlsx-Cluster_4-Unnamed_0; mmc10.xlsx-Cluster_4-gene
Caption: Multimedia component 10
Genes (385): ACSL1 ADAM15 ADIRF ADRB2 AKAP13 AKIRIN1 ANKRD9 AP2S1 AP5M1 APOBEC3A AQP3 AREG ARF6 ARFGAP3 ARIH1 ARL5B ARL8A ATF3 ATMIN ATP5MC3 ATP5ME ATP5MK AVEN B2M BCL7C BHLHE40 BOD1L1 BORCS7 BRD4 BUD31 C11orf96 C6orf132 CALML3 CAP1 CAPN1 CBX4 CBX6 CCDC112 CCDC25 CCDC59 CCNB1IP1 CCNL1 CCSER2 CD74 CD81 CD99 CDC123 CDC16 CDIPT CDKN1C CDV3 CDYL CEBPA CEBPD CETN3 CHMP4A CHTOP CISD1 CITED4 CKS2 CLDN4 CLTB CLU CNN3 CPEB2 CPSF6 CRIM1 CRTAC1 CRYAB CSRNP1 CSRP1 CST3 CSTA CTDSPL CWF19L2 CYCS DAPL1 DESI2 DGCR6L DSTN DUSP1 DUSP5 DYNLRB1 EBP ECHDC2 EEF1B2 EGR1 EIF1 EIF1AY EIF3G EIF4G1 ELF3 ELP2 EMG1 EPN1 EPN2 EPS8L2 ETV4 EZR FAM114A1 FAM162A FBXW7 FKBP8 FOS FOSB FOSL1 FOXN3 FRMD4A FRMD8 FTH1 FTL FXYD3 GADD45A GADD45B GALNT3 GJA1 GMDS GNAS GPN3 GSK3B HCAR3 HES1 HES5 HGS HLA-B HLA-C HMGN1 HNRNPA1L3 HNRNPDL HNRNPH3 HOOK1 HS3ST6 HSBP1L1 HSPB1 ID1 IER2 IER3 IFITM3 IGFBP2 IGFBP7 IL20RA ILF3 INF2 ING5 INIP IRAK1 IRF2BP2 ITPKC ITPRIP JARID2 JDP2 JUN JUNB JUND KDSR KIF1C KIF21A KIFBP KLF10 KLF13 KLF3 KLF6 KRT14 KRT3 KRT5 LAD1 LGALSL LMO7 LRP1 LUM LYPD3 MAFB MAFF MAPK13 MAPK1IP1L MARK2 MAZ MBD2 MCL1 MCUB MCUR1 METAP2 MIF MKRN1 MMP28 MPRIP MPST MPV17 MRPL4 MRPL43 MRPL9 MRPS16 MRTO4 MSX2 MT-ATP8 MT-CO1 MT-CO3 MT-CYB MT-ND4L MTDH MTERF4 MTHFS MTURN MXRA7 MYH14 MYL12A MZT2A NAA60 NABP2 NBEAL2 NCBP2AS2 NCOA7 NDUFAF2 NDUFB7 NEK7 NFKBIA NFKBIB NME2 NMRK1 NOL7 NPC2 NPEPPS NR4A1 NRARP NT5DC2 NTAN1 NUDC NUDCD2 NUDT3 ODC1 OSER1 OVOL1 OXA1L PARP1 PDCL3 PER2 PET100 PGP PGRMC1 PHF20L1 PHLDA2 PIM1 PIM3 PLAAT2 PLCG2 PLEC PLEKHJ1 PLK3 PLPBP PMAIP1 POF1B POGLUT1 PPFIA1 PPP1R10 PPP1R14B PPP1R15A PRKAG1 PRMT2 PRP4K PYCARD RAB12 RAB3D RAB4A RAB5C RALA RALBP1 RALY RAMAC RAPH1 RBBP4 RBM3 RDH11 RHOB RHOV RNASEH2C RND3 RNF126 RNF145 RNPEPL1 RORA RPL13 RPL13A RPL19 RPL24 RPL3 RPL31 RPL7 RPS17 RPS19BP1 RPS20 RPS26 RPS4X RPS4Y1 RPS8 RPS9 RSBN1 RXRA S100A16 SAT1 SAT2 SBDS SCIN SDHAF1 SDHAF3 SEC11A SECISBP2 SERF2 SERPINB5 SERTAD1 SFN SIN3A SLC20A1 SLC25A6 SLIRP SLURP1 SMAD3 SMARCC1 SMIM20 SNRPB SNW1 SPAG9 SPARC SPART SPRING1 SPRYD7 SPTBN1 SRRM2 SRSF11 SS18 STK35 STX5 SULT2B1 SURF2 SVIP SWAP70 TBL1XR1 THAP12 THBS1 TIPARP TKT TM4SF1 TMEM134 TMEM238 TMEM259 TMEM70 TMEM87A TNFAIP3 TNRC6A TOB1 TPM3 TRAPPC6A TSC22D4 TSPAN1 TSPAN5 TUBB2A TXNIP TYW3 UACA UBAP2 UBC UBE2M UBP1 UPK3BL1 UQCC5 UQCR11 USP15 VARS1 VEGFB VPS4B VPS51 WASF2 WDR45B WDR70 WDR74 WSB1 XDH YPEL3 YWHAB ZBTB7B ZFP36 ZNF326 ZNF385A ZNF608 ZNF622 ZNF750

Column: mmc6.xlsx-markers_additional-Unnamed_0; mmc6.xlsx-markers_additional-gene
Caption: Multimedia component 6
Genes (343): A4GALT ABLIM1 ADGRF1 ADIRF AGR2 AHNAK AKR1C1 ALDH1A1 ALDH1A3 ALDH3A1 ANLN ANXA1 ANXA11 ANXA2 AQP3 AREG ARHGAP11A ARL6IP1 ARLN ASPM AURKA AURKB AXL BAG1 BBLN BHLHE40 BIRC5 BNIP3 BTG1 BTG2 BUB1 BUB1B BUB3 C6orf132 CA2 CALM2 CALML3 CALML5 CALR CAMK2N1 CAST CAV1 CCN1 CCNA1 CCNA2 CCNB1 CCNB2 CCND1 CD24 CD55 CD82 CD9 CDC20 CDC25B CDCA2 CDCA3 CDCA8 CDH1 CDK1 CDKN1A CDKN3 CENPA CENPE CENPF CEP55 CFLAR CHMP1B CKAP2 CKAP2L CKAP5 CKS1B CKS2 CLCF1 CLDN1 CLDN4 CLDN7 CLIC3 CLIP1 COTL1 COXFA4L3 CRABP2 CRYAB CST3 CSTA CSTB CTNNAL1 CTNND1 CTSC CTSD CTSV CXCL1 CXCL14 CYB5R2 DAPL1 DBF4 DEFB1 DENND2C DEPDC1 DHRS9 DLGAP5 DNAJB1 DSC2 DSC3 DSG1 DSG3 DSP DST DUSP1 DUSP5 DUT DYNLT3 ECM1 ECT2 ELF3 EMP1 EMP3 EPS8L1 EVPL EZR FABP5 FERMT1 FEZ1 FST FTH1 FXYD3 FXYD5 G0S2 G2E3 GALNT5 GIPC1 GJB4 GJB6 GLTP GPRC5A GPSM2 GSN GSTP1 GTSE1 H1-10 H2AX HCAR2 HEBP2 HES1 HES2 HES4 HES5 HJURP HMGA1 HMGB2 HMMR HOPX HP1BP3 HSP90B1 HSPA1A HSPB1 HSPD1 ID1 IER5 IFITM3 IGFBP7 IL1B IL1RN IRF6 ITGA3 ITGA6 ITGB1 ITGB4 ITM2B IVL JUND JUP KIF11 KIF14 KIF20B KIF23 KIF2C KIFC1 KLF4 KLF5 KLF6 KLK10 KLK11 KLK5 KLK7 KNL1 KNSTRN KPNA2 KRT13 KRT14 KRT16 KRT17 KRT19 KRT24 KRT5 KRT6A KRT6B KRT7 LAD1 LCN2 LGALS1 LGALS3 LGALSL LMO7 LY6D LYPD3 MACC1 MAD2L1 MAL2 MALL MARCKS MARCKSL1 MAST4 MBOAT2 METRNL MIS18BP1 MKI67 MPZL2 MT-ND6 MT1E MT2A MUC16 MYH14 NAP1L1 NASP NCAPG NDC80 NECTIN1 NECTIN4 NEK2 NFKBIA NHERF1 NPEPPS NPM1 NRG1 NUF2 NUPR1 NUSAP1 PAX6 PBK PCNA PERP PHLDA3 PIF1 PIM1 PITX1 PKP1 PLAUR PLK1 PMAIP1 POLR2J3 PPL PPP1R15A PRC1 PRRG4 PRSS23 PRSS3 PSRC1 PTMA PTTG1 PYGB RAB10 RAB11FIP1 RAB25 RAB27B RAB38 RACGAP1 RAP2B RHOD RHOV RND3 S100A11 S100A14 S100A16 S100A4 S100A8 S100A9 S100P SACK1A SACK1D SAMD9 SAT1 SCEL SDC1 SDCBP2 SERPINB1 SERPINB13 SERPINB2 SERPINB5 SERPINB7 SERPINE2 SERPINH1 SFN SGO1 SGO2 SH3BGRL3 SLC3A2 SLC7A5 SLPI SMC4 SNCA SOX4 SPARC SPINK5 SPINK6 SPRR1B SPRR2A STMN1 SULT2B1 TACC3 TACSTD2 TGM1 THBD TIMP1 TINAGL1 TM4SF1 TMEM45B TMSB4X TOP2A TPM2 TPX2 TRIM16 TRIM29 TTK TUBA1C TUBB2A TUBB4B TXN TYMP TYMS UBALD2 UBE2C UBE2S UBE2T UPK1B UPP1 VAMP8 VIM VMP1 VPS4B YWHAZ ZFP36 ZNF185 ZNF750
